Paper: PMC5043060
Gene lists read by software from the paper's tables and supplementary files (Rummagene). Names were converted to human gene symbols, whatever the organism studied; row order is not kept.

Column: fpls-07-01487.nxml--Functional_strains; fpls-07-01487.nxml--Functionalstrains
Caption: Table **5**  Growth parameters of Brassica napus L. seedlings in sterile filter paper following infection with 10 isolatesControlS21S23S25S26S29S30S42S44S45S57
Genes (6): FAU, RPS21, RPS23, RPS25, RPS26, RPS29
